Gene lists read by software from the paper's tables and supplementary files (Rummagene). Names were converted to human gene symbols, whatever the organism studied; row order is not kept.

Genes (89): ABTB2, ACHE, AHSP, ALAS2, APOE, ARHGAP23, ARRB1, ATP1B1, BAG3, BCL11B, CA1, CCDC85A, CCSER1, CD40LG, CDH1, CDH24, CR1, CRYM, CST3, CTNNAL1, CXCL12, DTX3, ENDOU, EPB42, ETV5, FBLN2, GALNTL6, GNLY, GZMA, GZMB, GZMH, HBA1, HBA2, HBB, HBD, HBM, IGFBP4, IL10, IL21R, INPP4B, ITK, KANK2, KLF1, LDOC1, LRRC32, LYZ, MIOX, MPO, MRC2, MYL4, NKG7, NT5E, PCBP3, PDCD1, PIGR, PIK3R6, PKLR, PLAG1, PLXNB1, PRF1, RAPGEF5, RGCC, RGS18, RGS7, RHAG, RHOBTB3, ROBO1, SAMD3, SCML4, SELENBP1, SIRPB1, SLC38A11, SLC4A1, SLCO4A1, SPATA6, SPC24, SPTA1, SPTB, SSPN, TC2N, TESC, TNR, TRAF1, UBASH3B, UTS2B, VCAM1, VWA5B2, YBX3, ZYG11A
Column: uxad135_suppl_supplementary_figures_s1-s2_tables_s1-s5.docx-1-gene_name

Genes (19): AHSP, ALAS2, CA1, CR1, CRYM, HBA1, HBA2, HBD, IL10, KANK2, RGCC, RHAG, SLC4A1, SPTA1, SPTB, TESC, TRAF1, UBASH3B, YBX3
Column: uxad135_suppl_supplementary_figures_s1-s2_tables_s1-s5.docx-3-gene_name

Paper: PMC10929701
